Paper: PMC8758077
Source: Rummagene, which extracts columns of genes from supplementary tables. Genes are given as human symbols even where the study used another organism, and not in the table's order.

Column: pone.0261610.s001.docx-0-Station_Pair_1
Caption: Regression equations in relation to similarity analysis of all meteorological parameters of interest for OSM WQP stations.Here, ‘-’ indicates measurements were not available.(DOCX)  Click here for additional data file
Genes (5): C2 C3 C4A C5 CYRIB
